Paper: PMC5617203
Source: Rummagene, which extracts columns of genes from supplementary tables. Genes are given as human symbols even where the study used another organism, and not in the table's order.

Column: pone.0185396.s003.doc-0-Gene_Information
Caption: NAFLD subjects, non-NAFLD subjects and the in-house controls were compared, using Fisher's Exact Test (**S3 Table**)  The distributions of 26 SNVs and the comparison between NAFLD, non-ANFLD groups and in-house controls (of Han Chinese ethnicity).The mutations were compared using Fisher's exact test. The 26 SNVs located in 16 genes were enriched in the NAFLD subjects compared to in-house controls (all P < 0.05).(DOC)  Click here for additional data file
Genes (16): APOB, FASN, PNPLA3, SLC6A2, SREBF2, ADIPOQ, SLC27A2, PNPLA2, TNF, CPT2, PPARGC1B, DLAT, ACACB, MTTP, ACSS3, SREBF1

Column: pone.0185396.s001.xls-rawdate_FLD39_NC61-Unnamed_1
Caption: target were excluded, resulting in 494 variants within the 36 target genes per subject (**S1 Table**)  The 494 variants were detected among the 36 target genes per subject (of Han Chinese ethnicity) after using a quality filter (Trimmomatic) to remove reads containing sequencing adapters and low-quality reads.(XLS)  Click here for additional data file
Genes (40): TM6SF2, PNPLA2, SLC25A20, UCP3, DGAT2, LIPC, GCKR, CPT1B, PPP1R3B, CPT1C, ADIPOQ, LPL, SLC27A2, PPARG, TNF, MTTP, FDFT1, ACACB, LIPE, LEP, PPARA, SREBF1, ACSS1, SLC6A2, PPARGC1A, NR1I2, PNPLA3, APOB, PEMT, UCP1, ACSS3, SREBF2, FASN, PPARGC1B, CYP2E1, CPT1A, NCAN, DGAT1, CPT2, DLAT

Column: pone.0185396.s001.xls-discard_SNPs_in_UTR-Gene_symbol; pone.0185396.s001.xls-exclude_SNPs_in_splicing_site-Gene_symbol
Genes (39): SREBF2, LPL, SLC25A20, LIPC, ACSS1, CPT1A, LEP, PEMT, SLC27A2, DGAT1, DLAT, SLC6A2, LIPE, APOB, DGAT2, UCP3, PPARG, ACACB, CYP2E1, FDFT1, PPARA, TM6SF2, SREBF1, MTTP, NCAN, ACSS3, CPT1C, GCKR, PNPLA3, ADIPOQ, TNF, CPT1B, UCP1, PPARGC1A, PNPLA2, PPARGC1B, NR1I2, CPT2, FASN

Column: pone.0185396.s001.xls-exclude_SNPs_without_predict-Gene_symbol; pone.0185396.s001.xls-exclude_SNPs_of_Max-freq_15-Gene_symbol
Genes (37): ACSS3, LPL, FDFT1, PPARG, DGAT1, ACSS1, TNF, TM6SF2, PNPLA2, UCP3, UCP1, CPT1B, APOB, CPT2, LIPE, ACACB, PPARGC1A, MTTP, FASN, PNPLA3, PEMT, CYP2E1, GCKR, SLC6A2, DLAT, SREBF1, CPT1C, NR1I2, LIPC, SREBF2, CPT1A, ADIPOQ, PPARGC1B, NCAN, PPARA, DGAT2, SLC27A2

Column: pone.0185396.s001.xls-exclude_SNPs_without_known_MAF-Gene_symbol
Genes (33): ACACB, FDFT1, CPT1A, CPT1B, MTTP, CPT2, CYP2E1, PPARGC1B, ADIPOQ, SREBF2, UCP1, FASN, SLC6A2, DLAT, LIPC, APOB, PEMT, NR1I2, ACSS3, LPL, SREBF1, UCP3, DGAT1, SLC27A2, PPARG, PNPLA3, PPARA, LIPE, PNPLA2, ACSS1, DGAT2, TNF, CPT1C

Column: pone.0185396.s001.xls-discard_the_SNPs_without_ID-Gene_symbol
Genes (32): CPT1A, ADIPOQ, DGAT2, FDFT1, CPT1C, PNPLA3, SREBF2, CPT1B, CPT2, APOB, ACSS3, PPARG, PEMT, ACSS1, DLAT, UCP1, PPARA, PNPLA2, SLC27A2, LPL, NR1I2, MTTP, DGAT1, FASN, PPARGC1B, CYP2E1, LIPC, LIPE, SLC6A2, SREBF1, ACACB, UCP3
